Source: Rummagene, which extracts columns of genes from supplementary tables. Genes are given as human symbols even where the study used another organism, and not in the table's order.

Genes (253): A4GALT ZNF239 PF4V1 CAMP LTF MCEMP1 TLE2 TMEM229B GDF9 NMNAT2 GC PGD SERPINB10 TFF3 CA4 SLC29A2 DLL1 SLC7A4 SLC28A3 GRID2IP CIMIP2A IGSF11 BPI KLRB1 GFPT2 PDCD2L DEFA3 KLF14 CHAD PCGF2 PABPN1L APOA1 FAM167B VANGL2 ITGB2 TMEM63C PBK THEM5 S100A1 RNASE1 WDR93 CCDC110 CR2 ALPK2 PRSS35 SLC27A2 LDLRAP1 PRSS22 BEND7 TEX46 IL4I1 GDF15 DEFA1B LOC102723475 RNASE3 FBXO15 KIR2DL4 TRIM59 KL CORO2B AKR1B10 LYPD5 ADAT3 SIRPG STOX1 GADD45A CLEC4E KIAA1217 CYP46A1 CDH8 A3GALT2 DZIP1L NBL1 SSTR3 ADAMTSL3 CAVIN2 COL5A2 MCC MPPED2 LOX RASL10B OLAH GJA3 ROBO1 ENPP3 CYP4F3 F5 SPON1 ARFGEF3 PDE9A PRRT4 DOC2B TMEM51 SEMA6B CRISP2 CIB2 INSRR SEMA6A GEM SPINK2 PLIN1 ADAMTS10 JCAD AREG ENHO DTX1 ZNF462 MGAM2 APMAP KRT5 ORM2 CRISP3 IL1R1 ARMC9 PLEKHG5 ADGRA3 MMP28 IL23R IGF2 MAEL SPP1 ACVR2B IFITM10 DYSF ZNF620 PHGDH DOCK1 SERPINA3 TLCD5 SPMAP2L TMEM92 FIGN ADAM29 COXFA4L2 CYP21A2 CLEC4F IGDCC3 PTX3 FCAR KCNG3 NUP62CL OXTR GPX2 GYS2 SLC25A52 FLT4 APOB NHLRC4 ASB9 ALDOB PER1 PRUNE2 TDRD12 PLPP3 MPO FKBP5 RNF208 DDIT4 CABP7 EREG APOE GRM4 NT5E TLX2 BMX AMN KCNH8 ZNF285 ANGPT4 PLAU CC2D2B ANKRD46 MORC1 FKBP10 TMEM132C GPR137C IL18R1 TNS4 SERPINE2 PTPRK IQGAP3 CDK18 TBXA2R CLEC4D MEST XIRP2 TPST1 CFAP68 POTEI CKAP4 CDK5R1 IL18RAP MGP CXCL2 TIMD4 NFASC PLLP DEFA1 IL1R2 KLHL34 SLC22A31 KHDRBS3 IQCC FN1 GPR25 OR1J4 SHISA4 CDR2L ATP8A2 ADAMTS2 SYN2 TMEM52B COL4A1 DUSP1 IL17RE CYP4F2 BMP2 PGC SGCE GLIPR1L2 CA6 CARD10 ASMT CEACAM6 KLHL31 GPR15 ARHGEF17 ZBTB16 LOXHD1 PLEKHG6 NOG CD163L1 CREM TMEM204 LYPD2 NPAS2 NDNF SCN9A TBC1D8B CEACAM4 NBEA ANKRD29 CPA3 ASPNAT PDXP GDF10 MMP11 CYP26B1 P3H3 PTGIS BRDT POLR1G NRXN3
Column: Table5.docx-0-Gene_name

Genes (15): PLAU GRN FCER1G PLAUR FUCA1 GLA SIRPA C1QC SLC2A5 C1QA CYBA ITGB2 CD33 GM2A C1QB
Column: Table6.docx-0-Gene_name

Paper: PMC10089263
